Paper: PMC10203235
Gene lists read by software from the paper's tables and supplementary files (Rummagene). Names were converted to human gene symbols, whatever the organism studied; row order is not kept.

Column: Table3.xlsx-SASP-Secretome_of_Senescent_MSCs_SASP
Caption: Click here for additional data file
Genes (135): GNB1 RPS15A TIMP1 RPS21 TIMP2 RB1 TNFRSF1A PF4 RPL5 MYH9 GDF15 CCL20 IGFBP6 IL1A MMP8 VCL TIMP3 LUM PLAU BAX ANG RPS12 EREG EZR MMP3 TUBA1C COL1A1 AK3 PLAT RDX IRAK4 CDKN1B RPL12 ACTN4 COL1A2 RALA A2M COL3A1 TLN1 VEGFB NME1 CFL1 ARPC1B IQGAP1 PSMA3 PSMA6 HSPA8 PLAUR TNFRSF11B PGF CXCL12 IL4 CSF2 FN1 HSP90AB1 COL6A3 MMP10 ARPC3 UBE2V1 VEGFA AK1 TLR2 MMP2 IL7 FAS PSMD2 EGFR HSPB1 ADAMTS13 CDKN2A IGFBP2 ICAM3 COL6A2 PSMA5 VEGFC MMP14 FBLN1 ACTN1 GNAI2 CXCR2 ARHGDIA RPLP0 ICAM1 ACTR2 ADAMTS1 HSPA4 NRG1 IGFBP4 MDC1 HSP90AA1 COL6A1 HSPD1 COL8A1 IGFBP3 TNFRSF10C NGF TUBB HGF RPS3 TLR5 IGFBP7 CTSB MSN MIF CTSD VEGFD CXCL10 MMP13 PIGF EGF PFN1 PPIA IDO1 PFN2 CCL4 KITLG PDGFRB AREG IGF1 FGF2 VIM TP53 HSPE1 CDKN2D PSME1 HSP90B1 IL15 IGFBP5 CST3 FGF7 MMP1 HSPA5 STC1 IFNA2 CCL26

Column: Table3.xlsx-healthy_MSC_secretome-Secretome_of_Healthy_MSCs
Caption: Click here for additional data file
Genes (68): CDKN2A SERPINE1 AURKB TMED2 VEGFA CRIM1 HMOX1 HSPH1 ELMO2 NRCAM PDGFRL NAA15 IGFBP7 CDCA5 NUSAP1 MTDH MMP2 NEDD4 SFN YWHAG KAT6A CXCL12 PDGFD RIC8A CXCL10 FGF7 SFRP1 TSG101 HSPD1 FN1 AURKA TOP2A FGF2 ESM1 CCNB2 ANGPT1 EFNB2 CDC20 CCNA2 THBS2 MMP3 LIF ADD1 TP53 MMP1 HGF PTN FRZB NOTCH3 PCLAF SPON2 TNFRSF12A GDF15 HSPA8 AKT1 JAG1 CCBE1 NDNF RASA1 YWHAH ENG PLCD1 STC1 ABI1 TMSB4X MMP19 TYMS AAMP

Column: Table2.DOCX-0-Detected_Secretome
Caption: Click here for additional data file
Genes (43): NEDD4 CCL2 CXCL12 AAMP TMED2 SERPINE1 ADD1 LIF CRIM1 TMSB4X GDF15 ABI1 NOTCH3 ESM1 FGF7 NRCAM CCBE1 PDGFD PLCD1 STC1 NDNF SFRP1 PTN HGF KAT6A IGFBP7 SPON2 ELMO2 IL6 VEGFA ANGPT1 RASA1 MTDH TNFRSF12A RIC8A AKT1 MMP19 JAG1 ENG SFRP4 NAA15 FGF2 EFNB2
